Paper: PMC8994511 (part 2 of 8)
Source: Rummagene, which extracts columns of genes from supplementary tables. Genes are given as human symbols even where the study used another organism, and not in the table's order.

Column: NIHMS1780714-supplement-7.xlsx-TableS6B_BTM_gene_list-TableS6B_BTMs_with_their_gene_compositions; NIHMS1780714-supplement-2.xlsx-Table_S1C_H_and_L_DEGs-Unnamed_1
Caption: (GSEA) on genes annotated in a modular transcriptional repertoire according to their biological functions (**Tables S6A**)
Genes (2212): AADACL2 AAMP AARS2 AARSD1 ABCA2 ABCA4 ABCA7 ABCC12 ABCC3 ABHD12B ABHD14A ABHD14A-ACY1 ABHD17A ABHD8 ACADS ACADVL ACAP1 ACAP3 ACCSL ACD ACKR1 ACO1 ACOT1 ACOT7 ACP5 ACRBP ACSBG1 ACSM2A ACSM6 ACTN2 ACY1 ADA ADAM15 ADAMTS12 ADAMTS16 ADAMTSL1 ADAMTSL3 ADAMTSL4 ADAP1 ADCK1 ADCK2 ADCK5 ADCY6 ADGRA2 ADGRB2 ADGRE2 ADGRE5 ADGRF1 ADGRL3 ADISSP ADPRH ADPRS ADRM1 AGPAT2 AGR2 AGRN AHNAK AIP AK1 AK8 AKR1A1 AKT1 ALAS2 ALDH16A1 ALDH3B1 ALDH4A1 ALDH5A1 ALDOA ALDOC ALG12 ALG14 ALG3 ALKBH4 ALKBH5 ALKBH7 ALYREF AMDHD2 AMPD2 ANAPC11 ANAPC13 ANKRD35 ANKRD9 ANO9 ANXA2R ANXA6 ANXA8L1 AP1G2 AP1M2 AP2S1 AP5Z1 APBB1 APBB2 APC2 APCDD1L APEH APH1A APOBEC3A APOBEC3G APOL4 APRT AQP4 ARFGAP2 ARFIP2 ARHGAP23 ARHGAP4 ARHGDIB ARHGEF1 ARHGEF10L ARHGEF18 ARHGEF19 ARHGEF3 ARHGEF4 ARID5A ARL11 ARL2 ARL4A ARL4C ARL6IP4 ARL6IP5 ARMC5 ARMC6 ARMCX2 ARMH1 ARRDC1 ASB4 ASIC3 ASL ASMTL ASPSCR1 ASTN1 ATAD3A ATAD3B ATG101 ATG4D ATG9B ATP11A ATP13A2 ATP1A3 ATP5F1D ATP5MC2 ATP5MF-PTCD1 ATP6V0B ATP6V0D1 ATP8B1 AUP1 AURKAIP1 AXIN1 B3GALT5 B3GAT2 B3GAT3 B3GNT2 B3GNT5 B3GNT8 B3GNT9 B4GALNT3 B4GALT2 B4GALT7 BABAM1 BAD BAIAP3 BAK1 BANF1 BAP1 BASP1 BATF BAX BCAT2 BCKDHA BCKDK BCL11B BCL2L15 BCL6 BEGAIN BEND7 BEST4 BEX4 BICC1 BIK BIN1 BLOC1S1 BLVRB BMP1 BOK BOLA2 BOLA2B BOP1 BORCS5 BORCS8 BRAT1 BRF2 BRME1 BRMS1 BSCL2 BTBD2 BTBD6 BTG2 C10orf95 C12orf43 C12orf57 C14orf39 C16orf86 C17orf100 C19orf12 C19orf53 C1QA C1QB C1orf122 C1orf87 C2 C22orf15 C2orf15 C3 C4orf46 C5AR1 C8orf74 CA5A CABYR CACFD1 CACNA1I CACNG6 CACTIN CALCA CALHM2 CAMK1 CAMK2N1 CAPG CAPN1 CAPN12 CAPN5 CARMIL2 CARNS1 CASTOR1 CATSPER1 CAVIN3 CBLIF CBR1 CBY3 CC2D2B CCDC102A CCDC107 CCDC12 CCDC134 CCDC137 CCDC142 CCDC167 CCDC179 CCDC183 CCDC200 CCDC22 CCDC24 CCDC40 CCDC51 CCDC6 CCDC78 CCDC83 CCDC86 CCDC88B CCDC9 CCHCR1 CCL2 CCL28 CCL3 CCL5 CCL8 CCN3 CCND2 CCR1 CCRL2 CD151 CD247 CD27 CD2BP2 CD300A CD300C CD300LD CD302 CD320 CD37 CD6 CD68 CD7 CD79A CD79B CD81 CD82 CD8B CD8B2 CDAN1 CDC34 CDC37 CDC42BPG CDH8 CDHR2 CDK10 CDK16 CDK2 CDK2AP1 CDK3 CDK5 CDK5RAP3 CDKN1A CDKN1C CDT1 CEBPE CELSR3 CEND1 CENPM CENPS-CORT CENPX CEP19 CERCAM CERS4 CFAP119 CFTR CGNL1 CHCHD6 CHGA CHID1 CHLSN CHMP1A CHMP6 CHPF CHRNA2 CHST11 CHST7 CHTF18 CIAO2B CIART CIB1 CIDEB CIMIP2A CIRBP CISD2 CISD3 CITED2 CKB CLCN1 CLCN7 CLDND2 CLEC11A CLEC18C CLEC4F CLIC3 CLIP2 CLN3 CLOCK CLPP CLTB CLUH CLUL1 CMPK2 CMTM3 CMTM4 CMTM5 CNNM2 CNR2 CNTD1 CNTF CNTROB COL12A1 COL15A1 COL18A1 COL27A1 COL2A1 COL4A2 COL5A1 COL6A2 COMMD4 COMMD5 COMMD9 COMT COMTD1 COPE CORO1A CORO1B CORO6 CORO7 COX14 COX16 COX4I1 COX5B COX6A1 COX6B1 COX7A2L CPA5 CPEB4 CPO CPSF1 CPSF4 CPTP CPXM2 CRACR2B CREB5 CRELD2 CRIP1 CRIP2 CRIPT CRKL CROCC CRTC2 CSK CSKMT CSMD2 CSNK1E CSRNP1 CST3 CTAGE4 CTAGE9 CTDSP1 CTNNA2 CTSD CTSW CTU1 CTXN2 CUEDC2 CUL7 CUL9 CXCL10 CXCL11 CXCR4 CXCR5 CXXC1 CYB561 CYB5D1 CYB5R3 CYBA CYC1 CYP1B1 CYP27A1 CYP3A7-CYP3A51P CYP4F3 CYSTM1 CYTH4 DALRD3 DAPK3 DBI DBNL DBP DCAF15 DCC DCHS1 DCPS DCTPP1 DCXR DDA1 DDOST DDRGK1 DDT DDX23 DDX39A DDX3Y DDX41 DDX49 DDX60 DECR2 DEDD DEF6 DEFA1 DEFA1B DEGS2 DENND6B DEPP1 DERL3 DGAT1 DGCR6 DGCR6L DGKH DGKI DGKQ DGKZ DHCR7 DHPS DHRS13 DHX58 DIO1 DIPK1B DLEU7 DLG4 DMAP1 DMBT1 DMTN DNAAF19 DNAAF2 DNAH1 DNAH2 DNAH5 DNAI2 DNAJB2 DNAJC5 DNASE1L1 DNASE2 DNER DNLZ DNPEP DOK1 DOK2 DPCD DPP3 DPP6 DPP7 DPP9 DRAP1 DRC5 DRC7 DRP2 DSCAM DTWD2 DTX4 DUS1L DUS3L DUSP2 DUSP5 DVL1 DVL2 DYNC2I2 DYNLL1 DYRK1B DYRK3 DYTN DZIP1 E2F1 E4F1 EBP ECE2 ECI1 ECSIT EDF1 EEF1AKMT3 EEF1D EEF1G EEF2 EFEMP2 EGFL8 EGFR EGLN2 EGR1 EIF1AY EIF2AK2 EIF3G EIF3I EIF3K EIF4EBP1 EIF4EBP2 EIF5A EIF6 ELMO3 ELOB ELOF1 ELP5 EMC6 EMC9 EMD EMID1 EMILIN1 EML1 EML2 EML3 EMP3 ENDOG ENG ENGASE ENHO ENKD1 ENO1 ENO3 EPOP EPS8L2 EPSTI1 ERBB2 EREG ERGIC1 ERMN ERP29 ESAM ESPN ESR2 ESRRA ETHE1 ETNK2 ETV3L ETV7 EVA1B EVI5L EVPL EXOC7 EXOSC5 EXOSC6 F2RL3 FAAH FAAP100 FADS2 FADS3 FAHD1 FAM131B FAM156B FAM174C FAM186A FAM199X FAM20C FAM220A FAM234A FAM32A FAM3A FAM50A FAM50B FAM78B FANK1 FAP FARP1 FARSA FASTK FASTKD4 FAU FBLN5 FBXL15 FBXL19 FBXL6 FBXO2 FBXO24 FBXO44 FBXO45 FBXO6 FBXW4 FBXW5 FBXW9 FCGBP FCGR1A FCGRT FCHO1 FDPS FDX2 FDXR FEM1C FERMT3 FES FEZ1 FGFRL1 FIBP FIS1 FIZ1 FKBP2 FKBP8 FKBPL FLAD1 FLG FLG2 FLII FLNA FLT3LG FLYWCH1 FLYWCH2 FMN2 FOLR2 FOLR3 FOSL2 FOXN3 FPGS FPR1 FREM2 FREY1 FRMD3 FRMD8 FSD1 FSTL3 FTL FUOM FUT4 FUT7 FZR1 G6PD GAA GADD45A GADD45B GADD45GIP1 GALE GALK1 GALNT16 GALNT6 GALNT8 GALT GAMT GAPDH GAS2L1 GAS6 GATA1 GBP1 GBP6 GCAT GCHFR GCSAML GDI1 GEMIN4 GEMIN6 GET3 GFAP GFER GFUS GGN GGT1 GHDC GIMAP1 GIMAP2 GIMAP4 GINS4 GIPC1 GIT1 GLB1L2 GLI4 GLIPR2 GMPPB GNA11 GNA13 GNA15 GNB2 GNG10 GNGT2 GNLY GNMT GOLGA6L2 GOLGA6L22 GOLGA6L6 GOLGA8H GP1BA GP9 GPAA1 GPBAR1 GPD1L GPR108 GPR137 GPR153 GPR162 GPR26 GPR35 GPR37L1 GPR84 GPRASP3 GPRC5C GPS1 GPSM1 GPX1 GPX4 GRAP GRAPL GRIK3 GRIN2A GRIP1 GRIP2 GRK2 GRK6 GRN GRWD1 GSDMD GSE1 GSS GSTK1 GSTO2 GSTP1 GSTZ1 GTF2F1 GTF2H4 GTF3C5 GTPBP3 GTPBP6 GUCA1B GUCY1A2 GUK1 GZMM H2AC11 H2AX H2BC11 H3-3B H3C6 H4C15 H4C5 HACL2 HAGH HAGHL HAPSTR1 HAUS7 HAX1 HBA1 HBA2 HBB HBM HBQ1 HCAR3 HCFC1R1 HCK HCST HDAC11 HDAC5 HDAC6 HDDC3 HDGF HDGFL2 HDHD5 HECA HECW1 HELZ2 HEPACAM HERC5 HERC6 HES6 HESX1 HEXIM2 HEY1 HFE HGH1 HIC1 HID1 HILPDA HINT2 HINT3 HJURP HK3 HLA-C HLA-DMA HLA-DOA HLA-DPB1 HLA-DQA1 HLA-DQB1 HLA-DQB2 HLA-DRB1 HLA-DRB5 HLA-G HMOX1 HNF1B HNRNPF HOMER3 HOPX HPD HPX HRAS HRH4 HS1BP3 HSD11B2 HSD17B10 HSD17B3 HSD3B7 HSF4 HSPA6 HSPBP1 HTR1F HTR4 HTRA2 HUNK HYAL2 HYAL3 HYDIN HYI ICAM2 ICAM3 IDH3G IFI27 IFI27L2 IFI30 IFI35 IFI44 IFI44L IFI6 IFIH1 IFIT1 IFIT2 IFIT3 IFIT5 IFITM1 IFITM2 IFRD2 IGFBP5 IGFBP6 IGFL2 IGFN1 IGLL5 IGSF1 IGSF8 IKBKE IKBKG IL12RB1 IL17RA IL17RC IL19 IL21R IL27 IL27RA IL4I1 IL9R IMP4 IMPDH2 IMPG1 INHBA INKA1 INO80B INO80D INPPL1 INSL3 INTS1 INTS11 INTS5 IPO13 IQGAP3 IQSEC3 IQUB IRF2BP1 IRF3 IRF7 IRF9 ISG15 ISOC2 ITGA2B ITGA7 ITGB7 ITIH1 ITIH3 ITIH4 ITIH5 ITM2C ITPKC ITPR3 ITPRID1 ITPRIPL1 IZUMO4 JAZF1 JCAD JMJD8 JOSD2 JUNB JUND KATNB1 KCNA1 KCNE2 KCNH1 KCNH2 KCNIP3 KCNJ15 KCNJ16 KCNK7 KCNN3 KCNN4 KCNQ1 KCNRG KCNT1 KCTD17 KCTD19 KCTD2 KCTD21 KCTD7 KEAP1 KHK KIAA1143 KIAA1549L KIAA1755 KIAA2013 KIF18B KIF6 KIFC2 KIFC3 KIRREL1 KITLG KL KLC2 KLC3 KLC4 KLF1 KLF16 KLF5 KLF6 KLF8 KLF9 KLHDC3 KLHDC7B KLHL11 KLHL17 KLHL25 KLHL33 KMT5C KNG1 KPTN KRT13 KRT18 KRT77 KRTCAP2 KSR2 KYAT1 LAG3 LAGE3 LAMA1 LAMB2 LAMB3 LAMP3 LAMTOR2 LAMTOR4 LAP3 LAPTM5 LASP1 LAT LAT2 LBH LCK LCN12 LDHAL6B LDHD LENG1 LGALS1 LGALS2 LGALS3BP LILRA4 LIM2 LIMD1 LIME1 LIMS2 LIN28B LIN7B LIPT1 LITAF LIX1L LLGL1 LLGL2 LLPH LMAN2 LMF1 LMF2 LMNA LMO2 LONP1 LPGAT1 LRCH4 LRP1 LRP10 LRP3 LRP4 LRP5 LRRC20 LRRC25 LRRC45 LRRC56 LRRC75B LRRC8C LRRC8D LRRD1 LRWD1 LSM4 LSM7 LSP1 LSS LST1 LTB LTB4R2 LTK LY6E LY6G6F LYL1 LYNX1 LYPD2 LYPD3 LYPD5 LYPLA2 LYSET LZTR1 MAD1L1 MAD2L1BP MAD2L2 MAF1 MAGEH1 MAJIN MAMDC4 MAML1 MAN1B1 MAN2B1 MAN2C1 MAP1LC3A MAP1S MAP2K2 MAP3K10 MAP3K19 MAP3K6 MAPK11 MAPK13 MAPK3 MAPK4 MAPKAPK3 MARCKS MARCO MATK MATN1 MAVS MB21D2 MBD3 MBLAC1 MC1R MCM2 MCM5 MCOLN1 MCRIP1 MCRIP2 ME3 MED16 MEGF6 MEGF8 MEGF9 MEN1 METTL26 MEX3C MFAP5 MFSD12 MFSD2A MGAT2 MICA MICOS13 MID1IP1 MIF MIGA2 MIIP MINK1 MLC1 MLLT11 MLLT6 MLST8 MMGT1 MMP14 MMP2 MOB2 MON1A MON1B MORN1 MPG MPND MPP2 MPV17L2 MRFAP1L1 MRM1 MRPL11 MRPL14 MRPL23 MRPL28 MRPL34 MRPL36 MRPL41 MRPL49 MRPL50 MRPL53 MRPL54 MRPL55 MRPS12 MRPS18A MRPS18B MRPS26 MSRB1 MST1 MST1R MT1E MT1X MTLN MTPN MTX3 MUC12 MUC17 MUC3A MUC5AC MUC6 MVD MVP MX1 MXRA5 MXRA8 MYBL2 MYBPC3 MYCL MYDGF MYEOV MYG1 MYL5 MYL6 MYL6B MYL9 MYO15B MYO18A MYO18B MYO1G MYO7B MYOF MYOZ2 MYPOP MYRIP MYZAP MZB1 NAA38 NAALADL1 NAB2 NAGLU NANOS3 NAPRT NAT14 NAT8 NAT9 NBEAL2 NCAPH2 NCF1 NCLN NDRG4 NDUFA11 NDUFA13 NDUFA3 NDUFA7 NDUFB11 NDUFB7 NDUFC2 NDUFS6 NDUFS8 NDUFV1 NECAB1 NECAB3 NEDD8-MDP1 NEIL2 NELFB NELFE NENF NEU1 NEU3 NEURL1 NEURL2 NEURL4 NFASC NFKBIE NFKBIL1 NHERF1 NHLRC4 NHP2 NIBAN2 NINJ1 NINJ2 NKG7 NLE1 NLRC5 NLRP12 NLRP6 NME2 NOL12 NOP10 NOP2 NOP53 NOP9 NOS1 NOS2 NOS3 NOSIP NOTCH4 NPAP1 NPEPL1 NPFFR1 NPHP4 NPM3 NR2C2AP NR2F6 NR4A1 NRGN NRL NSMF NSUN5 NT5C NT5DC2 NT5M NTHL1 NTMT1 NTRK1 NTRK3 NUBP1 NUBP2 NUCB1 NUDT1 NUDT14 NUDT15 NUDT18 NUDT22 NUDT8 NYNRIN OAS2 OASL OAZ1 OBSCN OCLN OGDHL OGFOD2 OGFOD3 OGFR OLIG2 OMD ORAI3 ORM1 ORMDL3 OSBPL5 OST4 OTOG OTUB1 P2RX5 P2RX6 P2RY14 P2RY8 P3H3 P3H4 PADI6 PAFAH1B3 PAGR1 PAH PAK2 PALM2AKAP2 PAMR1 PANK3 PAOX PAQR4 PARP10 PARP12 PARP14 PARP9 PARVB PARVG PATE1 PAWR PAXX PCBP4 PCDH1 PCDHGB1 PCDHGC3 PCDHGC5 PCED1A PCNX3 PCP2 PCYT2 PDCD1 PDE11A PDGFRB PDLIM2 PDLIM7 PDRG1 PDXP PDZD4 PDZK1IP1 PELI2 PELI3 PEMT PES1 PEX16 PFKL PFN1 PGA4 PGAM5 PGAP3 PGAP6 PGBD4 PGBD5 PGF PGGHG PGPEP1 PHACTR2 PHB1 PHB2 PHETA1 PHETA2 PHF23 PHGDH PHPT1 PI16 PI3 PIAS4 PICK1 PIDD1 PIGQ PIGT PIH1D1 PILRB PIN1 PIP5KL1 PIWIL2 PKD1 PKD1L2 PKD2L1 PKN1 PKN3 PKNOX2 PLA2G2C PLA2G2F PLA2G4B PLAAT4 PLAG1 PLAU PLBD2 PLCB3 PLCD1 PLD2 PLD3 PLD4 PLD5 PLEC PLEKHF1 PLEKHG4 PLEKHJ1 PLEKHM2 PLET1 PLGLB2 PLIN4 PLOD1 PLOD3 PLSCR1 PLXNA1 PLXNB1 PLXNB2 PMF1 PMM1 PMVK PNKD PNKP PNMA5 PNP PNPLA2 PNPLA6 PNPT1 POC1A PODXL2 POFUT1 POLD1 POLD2 POLDIP3 POLE3 POLR1H POLR2F POLR2I POLR2J POLR2J2 POLR2L POLRMT POMGNT1 PORCN POU5F2 PPAN PPAN-P2RY11 PPDPF PPFIA3 PPFIA4 PPIAL4G PPM1J PPP1CA PPP1R12C PPP1R14B PPP1R15A PPP1R27 PPP1R35 PPP1R37 PPP1R3G PPP2R2C PPP4C PQBP1 PRDM5 PRDX2 PRDX5 PRELID1 PRG2 PRICKLE3 PRKAA2 PRKCSH PRKD2 PRKX PRMT1 PRMT2IP PRMT8 PRPF31 PRR29 PRRG2 PRRT3 PRSS21 PRSS36 PRSS8 PRX PSD PSEN2 PSG4 PSG8 PSG9 PSMB10 PSMB3 PSMB5 PSMB6 PSMB8 PSMC3 PSMC4 PSMD3 PSMD8 PSMD9 PSMF1 PSMG3 PSPN PSTPIP1 PTCRA PTGDR2 PTGES2 PTGES3L-AARSD1 PTGIR PTOV1 PTP4A3 PTPA PTPN14 PTPN18 PTPN3 PTPN6 PTPRF PTPRR PTRH1 PUF60 PURB PWP2 PYCARD PYCR3 PYGB QTRT1 R3HCC1 R3HDM4 RAB1B RAB21 RAB24 RAB33A RAB34 RAB37 RAB39A RAB3A RAB3B RABAC1 RABEP2 RABGGTA RACK1 RAD23A RALGDS RANGRF RAP2B RARA RARG RASA4B RASAL3 RASGRP2 RASSF3 RASSF7 RBAK RBBP9 RBM10 RBM38 RBM42 RBM43 RDH5 RECQL4 RELL2 RENBP REST RETN REX1BD RFLNB RFNG RFX7 RFXANK RGL4 RGN RGS14 RGS19 RHBDF1 RHBDF2 RHOA RHOC RHOT2 RHOXF2B RHPN1 RIC8A RIGI RILP RIN1 RING1 RINL RMI1 RNASEH2A RNASEH2C RNF103-CHMP3 RNF123 RNF144B RNF181 RNF215 RNF217 RNF24 RNF25 RNF31 RNF40 RNF43 RNF5 RNH1 ROGDI ROR2 RPL10 RPL13 RPL15 RPL17-C18orf32 RPL18 RPL18A RPL19 RPL26L1 RPL28 RPL29 RPL32 RPL35 RPL36 RPL36A-HNRNPH2 RPL37A RPL7A RPL8 RPLP0 RPLP1 RPLP2 RPP25 RPP38 RPS10 RPS11 RPS15 RPS16 RPS19 RPS19BP1 RPS2 RPS26 RPS28 RPS5 RPS6KA4 RPS6KB2 RPS8 RPS9 RPUSD1 RRAS RRP1 RRP12 RRP7A RRP9 RSAD2 RSL24D1 RSPO2 RTL9 RUFY4 RUNDC3A RUSC2 RUSF1 RUVBL2 RYR1 S100A4 S100B S100P S1PR1 S1PR2 S1PR4 SACK1A SACK1D SAMD12 SAP30L SARS2 SART1 SAXO4 SAYSD1 SBF1 SBNO2 SCAMP3 SCARA5 SCN1A SCN4A SCNN1D SCOC SCRIB SCRN2 SCYL1 SDF2L1 SDF4 SDK1 SDSL SEC14L4 SELENBP1 SELENOM SELENOO SELENOW SELPLG SEMA4C SENP3 SERF2 SERHL2 SERPINF2 SERPING1 SFRP4 SFRP5 SFTPD SGF29 SGPP1 SGSM2 SGSM3 SH2B2 SH2D3C SH2D6 SH3BGRL SH3BP1 SH3GL1 SH3GLB2 SH3TC1 SH3TC2 SHANK2 SHARPIN SHISA4 SHISA6 SHKBP1 SHMT2 SHOC1 SHPK SIAH1 SIGIRR SIGLEC1 SIGLEC11 SIPA1 SIRT2 SIT1 SKI SLC11A1 SLC12A5 SLC16A3 SLC16A5 SLC17A4 SLC1A5 SLC1A7 SLC22A2 SLC22A25 SLC25A1 SLC25A22 SLC25A29 SLC25A35 SLC25A39 SLC25A6 SLC26A6 SLC27A3 SLC27A4 SLC29A4 SLC2A4RG SLC2A6 SLC2A8 SLC30A1 SLC33A2 SLC35B2 SLC35E4 SLC35G6 SLC36A1 SLC38A12 SLC38A7 SLC39A1 SLC39A3 SLC41A3 SLC43A1 SLC44A4 SLC46A2 SLC47A1 SLC49A3 SLC4A2 SLC4A3 SLC52A2 SLC5A10 SLC5A11 SLC5A12 SLC60A1 SLC6A11 SLC6A12 SLC6A19 SLC6A4 SLC6A8 SLC6A9 SLC75A1 SLC9A5 SLIT3 SLX9 SMARCB1 SMARCD2 SMARCD3 SMIM12 SMIM29 SMIM3 SMNDC1 SMOX SMPD2 SMTNL1 SNAI3 SNAPIN SNRPD2 SNTB1 SNU13 SNX18 SNX21 SNX22 SNX8 SOCS5 SOX15 SP1 SPATA20 SPATA2L SPATA31C2 SPATA31E1 SPATA31G1 SPATS2L SPC24 SPDYE1 SPDYE10 SPDYE11 SPDYE8 SPDYE9 SPECC1 SPHK1 SPIC SPIN4 SPINDOC SPINK9 SPINT1 SPINT2 SPMIP5 SPNS1 SPNS3 SPOCD1 SPOUT1 SPR SPRN SPSB3 SPTSSA SRM SRRM2 SRRM4 SRSF12 SRXN1 SS18L2 SSBP4 SSH3 SSNA1 SSR2 SSR4 ST14 ST20-MTHFS ST6GALNAC4 STAB1 STAP2 STARD10 STAT5A STK11 STK16 STK25 STMP1 STOML2 STUB1 STX10 STX19 SULT1A1 SULT1A2 SULT1A3 SULT1A4 SUMO3 SUN2 SURF2 SUV39H1 SYCP3 SYNGR2 SYNJ2BP SYT14 SYTL1 SZRD1 TACC2 TAF10 TAF6L TAGLN2 TAPBPL TARBP2 TARS2 TBC1D10C TBC1D17 TBC1D3C TBCB TBCC TBKBP1 TBL3 TCEA2 TCEAL1 TCEAL4 TCF25 TCIRG1 TCL1A TCN2 TCP10L TEAD3 TECPR1 TELO2 TENM2 TESC TEX264 TEX35 TFPT TGM1 TGM3 THAP3 THAP4 THAP5 THAP9 THBS2 THEM6 THOC6 THSD7B TIFAB TIGD6 TIMM10 TIMM10B TIMM13 TIMM17B TIMM44 TIMP1 TIPE1 TJP3 TLCD4-RWDD3 TLDC2 TLR6 TM7SF2 TM9SF1 TMA7 TMC6 TMED1 TMED9 TMEM101 TMEM115 TMEM120A TMEM132A TMEM141 TMEM147 TMEM150B TMEM158 TMEM160 TMEM161A TMEM170B TMEM175 TMEM176A TMEM182 TMEM200B TMEM203 TMEM205 TMEM208 TMEM222 TMEM238 TMEM25 TMEM253 TMEM256 TMEM259 TMEM268 TMEM272 TMEM43 TMEM44 TMEM51 TMEM63B TMEM65 TMEM9 TMEM91 TMIGD2 TMSB10 TNFRSF12A TNFRSF14 TNFRSF18 TNFRSF1B TNFRSF25 TNFSF10 TNFSF13 TNFSF4 TNIP2 TNK1 TNK2 TNNC2 TNNI2 TNNT1 TNNT3 TNS1 TNS2 TNXB TOM1 TOMM22 TOMM6 TONSL TOP3B TOR1B TPI1 TPM2 TPO TPPP3 TPRA1 TPRG1L TPRN TRABD2B TRAF2 TRAF7 TRAPPC6A TREX2 TRIM14 TRIM29 TRIM32 TRIM44 TRIM5 TRIP10 TRIR TRMT1 TRMT2A TRMT61A TRPM4 TRPT1 TRPV2 TSC22D4 TSEN54 TSKS TSNARE1 TSNAXIP1 TSPAN17 TSPAN2 TSPAN32 TSPAN4 TSPAN9 TSPO TSR3 TSSC4 TST TSTD1 TTC16 TTC24 TTI2 TTLL12 TUBA1A TUBA1B TUBA1C TUBA4A TUBA4B TUBA8 TUBB TUBB1 TUBB2B TUBB4B TUBGCP6 TUFM TWF2 TWSG1 TYMP TYRO3 TYROBP U2AF1L4 U2AF2 UBA52 UBA7 UBALD1 UBB UBE2B UBE2C UBE2M UBE2S UBTD1 UBXN1 UBXN11 UBXN6 UCK1 UCKL1 UHMK1 UNC119 UNC119B UNC13D UNC45A UNC79 UNC93B1 UPK3A UPK3BL1 UQCC2 UQCR11 UQCRC1 UROD USF1 USP18 USP19 USP20 USP5 UTY VAMP1 VAMP5 VARS1 VAV1 VILL VKORC1 VKORC1L1 VMA21 VOPP1 VPS16 VPS18 VPS28 VPS37C VPS51 VPS9D1 WASF3 WASHC1 WDFY1 WDR18 WDR24 WDR45 WDR46 WDR54 WDR6 WDR72 WDR74 WDR81 WDR83 WDR83OS WDR89 WFDC1 WIPF2 WNT2B WSCD1 XAB2 XAF1 XCL2 XRCC1 XRCC2 XRCC3 XYLT2 YDJC YIF1A YIF1B YIPF2 YJU2 ZAP70 ZBP1 ZBTB17 ZBTB2 ZBTB3 ZBTB45 ZBTB48 ZBTB5 ZBTB7B ZBTB7C ZBTB8B ZC3H10 ZC3H11B ZC3H12A ZC3H3 ZC4H2 ZCCHC10 ZCCHC18 ZDHHC1 ZDHHC12 ZDHHC7 ZDHHC8 ZFAND2B ZFP3 ZFP37 ZFPM1 ZFTRAF1 ZG16B ZGLP1 ZGPAT ZHX1-C8orf76 ZKSCAN7 ZMAT5 ZNF134 ZNF138 ZNF14 ZNF213 ZNF23 ZNF235 ZNF251 ZNF296 ZNF316 ZNF319 ZNF320 ZNF324 ZNF337 ZNF35 ZNF408 ZNF41 ZNF423 ZNF441 ZNF446 ZNF460 ZNF469 ZNF500 ZNF511 ZNF512B ZNF513 ZNF526 ZNF527 ZNF551 ZNF563 ZNF593 ZNF605 ZNF616 ZNF621 ZNF623 ZNF624 ZNF627 ZNF646 ZNF658 ZNF674 ZNF724 ZNF76 ZNF761 ZNF764 ZNF768 ZNF770 ZNF775 ZNF790 ZNF791 ZNF8 ZNF80 ZNF805 ZNF83 ZNF835 ZNF879 ZNF92 ZNF93 ZNHIT1 ZSWIM8

Column: NIHMS1780714-supplement-7.xlsx-TableS6B_BTM_gene_list-Unnamed_2
Caption: (GSEA) on genes annotated in a modular transcriptional repertoire according to their biological functions (**Tables S6A**)
Genes (333): ABCA13 ACP3 ACSL1 ACTN1 ADAP2 ADCY9 ADGRE1 ADGRG3 AFDN ALDH1A1 ALKAL2 ANPEP ANXA3 ANXA5 APOBR AQP9 ARAP3 ARG1 ARHGEF10L ASIC1 ATP8B4 AZU1 B3GNT5 BANK1 BARD1 BASP1 BCL11B BCL6 BEX1 BLM BLVRB BMX BORA BPI BRCA2 BST1 BTK C3AR1 CA4 CACNA2D3 CAMK4 CAMP CCDC150 CCN2 CCNE1 CCR9 CD177 CD19 CD1B CD2 CD22 CD300C CD3E CD3G CD7 CD72 CD9 CDA CDK14 CDKN2C CEACAM1 CEACAM6 CEBPE CENPL CHAF1A CHAF1B CHI3L1 CHI3L2 CHIT1 CIITA CKAP2 CLC CLEC12A CLEC14A CLEC4D CLEC5A CMTM2 CORO2A CR1 CREB5 CRISP3 CRISPLD2 CSE1L CSF2RB CSRP2 CTSG CTSS CXCL1 CXCR2 CYFIP1 CYP4F2 CYP4F3 CYRIA DACH1 DBF4 DEFA1 DEFA4 DEPP1 DHCR24 DIPK1B DOCK5 DOK3 DTYMK DUSP6 DYSF EBF1 ELANE ELOVL4 EMILIN2 ENG ENTPD1 ERI2 ESCO2 F13A1 F5 FAM43A FBP1 FCAR FCGR2C FCGR3A FCGR3B FGD4 FKBP14 FOLR3 FOXO1 FPR2 G0S2 GAB1 GALNT6 GAS2L1 GAS2L3 GGTA1 GH1 GNAI1 GPBAR1 GPR84 GRAP2 GSN GXYLT2 HAL HCAR3 HK3 HLA-DOA HLA-DRA HMGB2 HNRNPLL HP ICOSLG IGFBP7 IL18RAP IL1R1 IL1R2 IMPA2 INHBA IQGAP3 ITGAM JAG1 JAM3 JAML JUP KCNE3 KCNJ15 KCNK5 KIAA0513 KIF16B KLF5 KNSTRN LARGE1 LAT LAT2 LCN2 LGALS12 LGALS3 LILRA3 LILRA5 LIN7A LPCAT2 LRG1 LRP1 LRP12 LRRC4 LRRK2 LTF LY96 LYN LYZ MACROD2 MAL MANSC1 MBOAT2 MCEMP1 MCM3 MCM7 MCTP1 MEF2C MEGF9 MGAM MGST1 MMP8 MMP9 MS4A3 MS4A4A MS4A7 MSH2 MTARC1 MYB MYCL MYO7B NACC2 NAV1 NCAPD2 NCAPD3 NCF4 NDST3 NFE2 NLRC4 NLRP3 NME8 NRGN NUP37 OGN OLFM4 OLR1 ORC6 ORM1 OSCAR OTULINL P2RY13 PADI2 PAX5 PCBP3 PDGFC PEX5L PFKFB4 PID1 PKMYT1 PLA2G7 PLXDC2 PPIL4 PRAM1 PRG2 PRKAR2B PROK2 PRRG4 PRTFDC1 PRTN3 PSD3 PSRC1 PTGS2 PTK2 PTX3 PXYLP1 PYGL QPCT RAB32 RAD51C RAD54B RANBP1 RASGRP4 RBBP8 RBP7 RETN RFC2 RGL1 RGL4 RHOU RNASE2 RNASE3 RNASE6 RNF150 ROPN1L RUNX2 S100A8 S100P SAC3D1 SAMD13 SAMHD1 SCD SERPINB10 SGK1 SH2D1A SIGLEC5 SIGLEC9 SIRPB1 SLA2 SLC19A2 SLC22A15 SLC22A4 SLC24A4 SLC26A8 SLC27A2 SLC40A1 SLC8A1 SLCO4C1 SLPI SMC4 SMCO4 SMPDL3A ST3GAL6 STEAP4 STK32B STX11 SULF2 SVIL TACSTD2 TCL1A TCN1 TENT5A TFF3 TLR1 TLR5 TLR7 TM6SF1 TMEM176A TMEM176B TNFAIP6 TRAT1 TREM1 TSHR TSPAN2 TUBG1 UBASH3A UNG UPP1 VANGL1 VNN1 VNN2 VPREB1 VPREB3 VSIG10 VSTM1 ZNF467 ZNF608

Column: NIHMS1780714-supplement-7.xlsx-TableS6B_BTM_gene_list-Unnamed_3
Caption: (GSEA) on genes annotated in a modular transcriptional repertoire according to their biological functions (**Tables S6A**)
Genes (185): ADAP2 ADGRE2 AIF1 ALDH1A1 ALDH2 ALOX5 ANPEP AOAH APOBR AQP9 ASGR1 ASGR2 BLVRB BST1 BTK C5AR1 CACNA2D3 CCR1 CD14 CD163 CD1D CD302 CD33 CD36 CD86 CD93 CDA CEBPA CEBPD CFD CFP CHST15 CLEC4A CLEC4E CLEC7A CPPED1 CPVL CRISPLD2 CSF1R CSF2RA CSF3R CST3 CSTA CTSH CYBB CYFIP1 CYP1B1 DMXL2 EPB41L3 F13A1 FBP1 FCAR FCER1G FCGR1A FCGR2A FCGRT FCN1 FES FGL2 FGR FPR1 FPR2 FXYD6 GAS2L1 GASK1B GCA GLT1D1 GRN HCK HK3 HNMT HPSE HSPA6 IFI30 IFNGR2 IGSF6 IL13RA1 IMPA2 IRAK3 ITGAM ITGAX KCNE3 KCTD12 KIAA0513 KLF4 KYNU LAT2 LGALS2 LILRA1 LILRA2 LILRA3 LILRA5 LILRA6 LILRB1 LILRB2 LILRB3 LMO2 LRP1 LST1 LY86 LYN MAFB MEGF9 MGST1 MNDA MPEG1 MS4A4A MS4A6A MS4A7 MSRB1 MTMR11 MYCL MYOF NCF1 NCF2 NFE2 NLRP12 NLRP3 NOD2 NRGN P2RY13 PADI2 PDGFC PILRA PLA2G7 PLAUR PLBD1 PLXDC2 PLXNB2 PRAM1 PRKCD PTAFR PYGL QPCT RAB31 RAB32 RASSF4 RBM47 RBP7 RIN2 RNASE2 RNF130 RTN1 RXRA S100A11 S100A12 S100A8 S100A9 SCPEP1 SECTM1 SERPINA1 SGK1 SHTN1 SIGLEC7 SIGLEC9 SIRPA SIRPB1 SLC11A1 SLC15A3 SLC31A2 SLC7A7 SMPDL3A SORT1 SPI1 STAB1 SULF2 SYK TBXAS1 TFEC TGFBI TIMP2 TLR2 TLR4 TLR5 TLR8 TMEM176A TNFAIP2 TNFSF12-TNFSF13 TNFSF13 TNS3 TREM1 TYMP TYROBP VNN2 ZNF467

Column: NIHMS1780714-supplement-7.xlsx-TableS6B_BTM_gene_list-Unnamed_4
Caption: (GSEA) on genes annotated in a modular transcriptional repertoire according to their biological functions (**Tables S6A**)
Genes (93): ABCA1 ADGRD1 ADGRE1 ADGRE2 AGTRAP ANO10 APCDD1 ASGR1 ASGR2 BRI3 C1orf162 C5AR1 CCR1 CCR2 CD163 CD302 CD33 CD36 CD4 CD93 CLEC12A CLEC12B CSF3R CYBRD1 DYSF FCAR FCER1A FCGR2A FCGRT FPR1 FPR2 FXYD6 GLIPR1 GPER1 HCAR3 HLA-DRB4 IL1R2 IL6R ITGAM JAML KCNE3 KCNQ1 LILRB1 LILRB2 LILRB3 LRP1 LTBR MARCO MBOAT7 MCEMP1 MCTP1 MFSD1 MGAM MS4A6A NFAM1 NRROS P2RX1 P2RY13 P2RY2 PECAM1 PIP4P2 PLPPR2 PLXND1 PTAFR PTGIR PTPRE PYCARD S1PR3 SIGLEC9 SIRPB1 SLC11A1 SLC16A3 SLC24A4 SLC40A1 SLC46A2 SLC7A7 SPNS1 STEAP4 TLR1 TLR2 TLR4 TLR5 TMEM121B TMEM154 TMEM71 TMTC2 TNFRSF10B TNFRSF1B TNFSF12 TREM1 VNN2 VSIR VSTM1

Column: NIHMS1780714-supplement-7.xlsx-TableS6B_BTM_gene_list-Unnamed_5
Caption: (GSEA) on genes annotated in a modular transcriptional repertoire according to their biological functions (**Tables S6A**)
Genes (21): ACAP1 ACTN4 AKT1 AP2M1 DNM2 EHMT2 FLNA GNAI2 GNB2 HGS MAP2K2 MAP7D1 MLF2 NBEAL2 PFN1 PKN1 PNPLA6 SIPA1 TGFB1 TLN1 ZYX

Column: NIHMS1780714-supplement-7.xlsx-TableS6B_BTM_gene_list-Unnamed_6
Caption: (GSEA) on genes annotated in a modular transcriptional repertoire according to their biological functions (**Tables S6A**)
Genes (23): ABHD17A ACAP1 ACTN4 AKT1 APEH CCDC22 CORO1A FLNA GNAI2 GNB2 H1-10 HGS NR1H2 NRBP1 NUCB1 PFN1 POR PPP1CA PPP2R1A TGFB1 TLN1 UBE2M ZYX

Column: NIHMS1780714-supplement-7.xlsx-TableS6B_BTM_gene_list-Unnamed_7
Caption: (GSEA) on genes annotated in a modular transcriptional repertoire according to their biological functions (**Tables S6A**)
Genes (56): ACP3 ACSL1 ADGRE1 ARHGEF10L BCL6 C1orf162 CARD9 CD4 CD68 CTSS CXCR2 DOCK5 DOK3 DPYD DUSP6 DYSF EMILIN2 EVI5 F5 FGD4 HAL HCAR3 HHEX HLA-DMB IL1R2 JAML LGALS3 LRRK2 LTBR LY96 LYZ MCEMP1 MGAM MPP1 MTARC1 MYO1F NACC2 NAIP PADI4 PAK1 PGD PID1 PTGS2 PTX3 RHOU RNASE6 SAMHD1 SLC24A4 SMARCD3 ST3GAL6 STEAP4 TLR1 TMEM176B TNFRSF1B TNFSF13B VNN1

Column: NIHMS1780714-supplement-7.xlsx-TableS6B_BTM_gene_list-Unnamed_8
Caption: (GSEA) on genes annotated in a modular transcriptional repertoire according to their biological functions (**Tables S6A**)
Genes (50): ADGRE3 ADGRG3 ALPL BASP1 C5AR1 CDA CHI3L1 CMTM2 CREB5 CSF3R CXCR1 CYP4F3 DGAT2 FCGR2A FCGR3A FCGR3B FFAR2 FPR1 FPR2 G0S2 GLT1D1 HCAR3 KCNJ15 KRT23 LIN7A LRG1 LRRC4 MANSC1 MGAM MME MSRB1 MXD1 NCF4 NFE2 NLRP12 ORM1 PFKFB4 PROK2 PTAFR PYGL REPS2 RGL4 RNF24 S100P SLC22A4 ST6GALNAC2 STEAP4 TNFRSF10C TREM1 VNN2

Column: NIHMS1780714-supplement-7.xlsx-TableS6B_BTM_gene_list-Unnamed_9
Caption: (GSEA) on genes annotated in a modular transcriptional repertoire according to their biological functions (**Tables S6A**)
Genes (43): ALOX5 ANPEP APOBR AQP9 BST1 C5AR1 CSF3R CXCR2 DYSF FCAR FCGR2C FES FGR FPR1 FPR2 HSPA6 IRAK3 ITGAX KCNJ15 KCNJ2 LILRA6 LILRB1 LILRB2 LILRB3 LY96 MGAM MYD88 NCF4 NFE2 NPL P2RY13 PADI4 PILRA SIGLEC9 TLR1 TLR2 TLR4 TLR5 TLR6 TLR7 TLR8 TYROBP WDFY3

Column: NIHMS1780714-supplement-7.xlsx-TableS6B_BTM_gene_list-Unnamed_10
Caption: (GSEA) on genes annotated in a modular transcriptional repertoire according to their biological functions (**Tables S6A**)
Genes (11): CD2 CD48 FCER1G FYN INPP5D ITGA4 ITGAL LCK PTPN6 SELPLG SIRPG

Column: NIHMS1780714-supplement-7.xlsx-TableS6B_BTM_gene_list-Unnamed_11
Caption: (GSEA) on genes annotated in a modular transcriptional repertoire according to their biological functions (**Tables S6A**)
Genes (22): CD36 CFD DOK2 F13A1 F5 FCER1G GNB4 ITGAM ITGAX JAML LYN P2RX1 PECAM1 PLAUR PSAP SERPINA1 SERPINB2 SIRPA SLC16A3 SLC7A7 SYK TREM1

Column: NIHMS1780714-supplement-7.xlsx-TableS6B_BTM_gene_list-Unnamed_12
Caption: (GSEA) on genes annotated in a modular transcriptional repertoire according to their biological functions (**Tables S6A**)
Genes (31): ASGR1 CCR1 CD14 CD1D CD86 CHST15 CLEC4A GPBAR1 IGSF6 JAML KCTD12 LILRA1 LRRC25 MARCO MPEG1 MS4A14 MTMR11 MYOF RNASE6 SECTM1 SIGLEC16 SIGLEC7 SLC15A3 SLC1A3 SLC24A4 SLC2A6 SLC7A7 SLC8A1 SULF2 TLR5 TLR8

Column: NIHMS1780714-supplement-7.xlsx-TableS6B_BTM_gene_list-Unnamed_13
Caption: (GSEA) on genes annotated in a modular transcriptional repertoire according to their biological functions (**Tables S6A**)
Genes (35): ACTN1 BCL6 CCR2 CD14 CHI3L1 CLEC5A CLU CSF1R CXCL12 EGF EHD3 F5 FCER1G FKBP1B HHEX ITGA2B ITGB3 LIN7A MARCKS MMRN1 MYH10 NLRP3 PCSK6 PDGFA PRAM1 PROS1 PTGS1 SELP SLC8A1 SNCA SPARC TF THBS1 TLR4 TLR7

Column: NIHMS1780714-supplement-7.xlsx-TableS6B_BTM_gene_list-Unnamed_14
Caption: (GSEA) on genes annotated in a modular transcriptional repertoire according to their biological functions (**Tables S6A**)
Genes (11): AIF1 APOBR ARRB2 CARD9 FCER1G GPX1 STAB1 TBC1D8 TLR4 TNFSF13 TYROBP

Column: NIHMS1780714-supplement-7.xlsx-TableS6B_BTM_gene_list-Unnamed_15
Caption: (GSEA) on genes annotated in a modular transcriptional repertoire according to their biological functions (**Tables S6A**)
Genes (12): BIRC2 BIRC3 CARD9 NFKBIA NLRC4 NLRP3 NOD2 PAK1 RIPK2 RXRA TLR4 TNFAIP3

Column: NIHMS1780714-supplement-7.xlsx-TableS6B_BTM_gene_list-Unnamed_16
Caption: (GSEA) on genes annotated in a modular transcriptional repertoire according to their biological functions (**Tables S6A**)
Genes (12): BCL6 CCR1 CEBPB DUSP6 FOS HCAR3 IER3 MAML3 PLXDC2 RIN2 TFEC TIMP2

Column: NIHMS1780714-supplement-7.xlsx-TableS6B_BTM_gene_list-Unnamed_17
Caption: (GSEA) on genes annotated in a modular transcriptional repertoire according to their biological functions (**Tables S6A**)
Genes (16): ADGRE1 C1orf162 CD4 HLA-DMB IL1R2 LTBR MCEMP1 MCTP1 NFAM1 S1PR3 SLC16A3 SLC24A4 STEAP4 TMEM176B TNFRSF1B TNFSF13B

Column: NIHMS1780714-supplement-7.xlsx-TableS6B_BTM_gene_list-Unnamed_18
Caption: (GSEA) on genes annotated in a modular transcriptional repertoire according to their biological functions (**Tables S6A**)
Genes (13): ARAP3 BEST1 BTNL8 CFD DENND3 FRAT2 HSPA6 IMPA2 MBOAT7 NPL SLC40A1 TSPAN2 TYROBP

Column: NIHMS1780714-supplement-7.xlsx-TableS6B_BTM_gene_list-Unnamed_19
Caption: (GSEA) on genes annotated in a modular transcriptional repertoire according to their biological functions (**Tables S6A**)
Genes (13): ADRB2 ANXA1 CCL19 CCL21 CCL5 CCR5 CCR7 CX3CR1 CXCL13 CXCR2 F2R PF4 PROK2

Column: NIHMS1780714-supplement-7.xlsx-TableS6B_BTM_gene_list-Unnamed_20
Caption: (GSEA) on genes annotated in a modular transcriptional repertoire according to their biological functions (**Tables S6A**)
Genes (18): BCL2A1 CCL20 CCL4 CXCL1 CXCL2 DUSP1 G0S2 GCH1 HS3ST3B1 IL1B NFKB1 NFKBIA PDE4B SLAMF7 TNF TNFAIP3 TNFAIP6 TRAF1

Column: NIHMS1780714-supplement-7.xlsx-TableS6B_BTM_gene_list-Unnamed_21
Caption: (GSEA) on genes annotated in a modular transcriptional repertoire according to their biological functions (**Tables S6A**)
Genes (12): CEBPA CSF1R CSF2RA CSF3R CXCL8 FOS FZD1 FZD2 PTGS2 RARA RXRA SPI1

Column: NIHMS1780714-supplement-7.xlsx-TableS6B_BTM_gene_list-Unnamed_22
Caption: (GSEA) on genes annotated in a modular transcriptional repertoire according to their biological functions (**Tables S6A**)
Genes (12): CCL2 COL1A2 CXCL8 DCN IL6 LIF MGP MMP1 MMP2 MMP9 PLAU THBD

Column: NIHMS1780714-supplement-7.xlsx-TableS6B_BTM_gene_list-Unnamed_23
Caption: (GSEA) on genes annotated in a modular transcriptional repertoire according to their biological functions (**Tables S6A**)
Genes (15): ANXA1 CCL2 CCL20 CCL4 CCL5 CCL7 CCR1 CCR5 CXCL10 CXCL11 CXCL13 CXCL5 CXCL6 CXCL9 XCL1

Column: NIHMS1780714-supplement-7.xlsx-TableS6B_BTM_gene_list-Unnamed_24
Caption: (GSEA) on genes annotated in a modular transcriptional repertoire according to their biological functions (**Tables S6A**)
Genes (9): CAMK1 FCGR2A FPR1 IGSF6 NCF2 PAK1 PILRA SECTM1 SLC11A1

Column: NIHMS1780714-supplement-7.xlsx-TableS6B_BTM_gene_list-Unnamed_25
Caption: (GSEA) on genes annotated in a modular transcriptional repertoire according to their biological functions (**Tables S6A**)
Genes (11): C5AR1 CCR3 CXCR1 F2RL1 FFAR2 FPR1 FPR2 GNG10 HCAR3 PROK2 PTAFR

Column: NIHMS1780714-supplement-7.xlsx-TableS6B_BTM_gene_list-Unnamed_26
Caption: (GSEA) on genes annotated in a modular transcriptional repertoire according to their biological functions (**Tables S6A**)
Genes (11): APLP2 DPYSL2 EPB41L3 FES HCK LGALS1 LGALS3 MYCL RTN1 SLC31A2 TNFSF13

Column: NIHMS1780714-supplement-7.xlsx-TableS6B_BTM_gene_list-Unnamed_27
Caption: (GSEA) on genes annotated in a modular transcriptional repertoire according to their biological functions (**Tables S6A**)
Genes (12): CCL20 CCL4 CD80 GCH1 HS3ST3B1 IFNG IL1B PDE4B SERPINB9 STAT4 TNF TNFAIP6

Column: NIHMS1780714-supplement-7.xlsx-TableS6B_BTM_gene_list-Unnamed_28
Caption: (GSEA) on genes annotated in a modular transcriptional repertoire according to their biological functions (**Tables S6A**)
Genes (11): CCL2 CCL4 CCL5 CCR5 CXCL8 CXCR4 CXCR6 DOCK2 HCK ICAM1 TNF

Column: NIHMS1780714-supplement-7.xlsx-TableS6B_BTM_gene_list-Unnamed_29
Caption: (GSEA) on genes annotated in a modular transcriptional repertoire according to their biological functions (**Tables S6A**)
Genes (79): BTK BTLA CARD11 CCR7 CD19 CD24 CD247 CD3D CD3E CD3G CD4 CD86 CHUK CLEC7A CSK CTLA4 CTSH DUSP6 FCER1G FGR FOS FYB1 FYN GRAP2 HCK HLA-DMA HLA-DMB HLA-DOA HLA-DOB HLA-DPA1 HLA-DPB1 HLA-DQA1 HLA-DQB1 HLA-DRA HLA-DRB1 INPP5D IRAK3 ITK JUN KLRK1 LAT2 LCK LCP2 LILRB1 LILRB2 LIME1 LY96 LYN MAP2K6 MAPK14 MEF2A MEF2C MNDA MYD88 NCKAP1L NCOR2 NFKBIA PAG1 PAK1 PLCG1 PRKCQ PTPN22 PTPN6 PTPRC RPS6KA1 SLA2 SYK THEMIS TLR1 TLR10 TLR2 TLR4 TLR5 TLR6 TLR7 TRAT1 UBASH3A VASP ZAP70
